Paper: PMC10123273
Source: Rummagene, which extracts columns of genes from supplementary tables. Genes are given as human symbols even where the study used another organism, and not in the table's order.

Column: fphar-14-1158222.nxml--Gene_ID
Caption: extracted from mRNA-seq datasets the genes that correspond to parameters in the mathematical model (**Table 2**)  Genes used to compute scaling factors for the 15 model parametersSCN5ACACNA1C * all voltage gated calcium channel *RYR2KCND2, KCND3, KCNA4, KCNA7KCNQ1, KCNE1KCNH2KCNJ2, KCNJ12ATP1A1ATP2A2ATP2B4HCN2, HCN4SLC8A1TNNC1MYH6, MYH7ACTC1
Genes (9): SCN5A, SLC8A1, ATP2A2, TNNC1, ACTC1, ATP2B4, RYR2, ATP1A1, KCNH2
